Gene lists read by software from the paper's tables and supplementary files (Rummagene). Names were converted to human gene symbols, whatever the organism studied; row order is not kept.

Genes (10): AIP DRD2 FGFR4 GNAS HMGA1 HMGA2 MEN1 PRKAR1A PRLR PTTG1
Column: nmc-54-943.nxml--Unnamed_0
Caption: in pituitary adenomas has revealed that miRNAs play a significant role in pituitary tumorigenesis24,44 (**Table 2**)  Altered expression of microRNAs related to pituitary adenomas and their target genesAIPBMI1E2F1HMGA1 and HMGA2HMGA2PRKCDPTENRARSSMAD3VEGF-R1Wee1ZAC1

Genes (8): AIP BMI1 E2F1 HMGA2 PRKCD PTEN RARS1 SMAD3
Column: nmc-54-943.nxml--Target_genes_of_miRNAs

Paper: PMC4533359
